Source: Rummagene, which extracts columns of genes from supplementary tables. Genes are given as human symbols even where the study used another organism, and not in the table's order.

Genes (47): ARL4C, ARL6, EIF3H, ARL5C, YTHDF2, DIS3L, EIF3A, PABPN1L, ARL14, USP5, ASPSCR1, ARL9, ARL5A, CNOT7, NCBP1, SFPQ, ARL17A, ARL4A, ARL11, PAPOLA, HMBS, HNRNPH1, RIDA, ARL5B, ARF5, DIS3, BCL2L2-PABPN1, ARL17B, PAPOLG, IRAK2, EXOSC10, ARL4D, STAG1, ARF4, CNOT8, ARF3, PABPN1, ZC3H3, PAPOLB, STAG2, TRIM23, AGL, HIPK4, DIS3L2, ARF1, RNPS1, USP13
Column: Table5.xlsx-Supplementary_Table_4_string_i-node1
Caption: Click here for additional data file

Genes (24): PABPN1, EIF3H, IRAK2, BCL2L2-PABPN1, STAG2, NCBP1, ARF5, ARF4, PABPN1L, PAPOLA, ZFC3H1, PAPOLG, ASPSCR1, ARF3, RNPS1, USP5, HIPK4, ZC3H14, EXOSC10, PAPOLB, RIDA, YTHDF2, TRIM23, ZC3H3
Column: Table5.xlsx-Supplementary_Table_4_string_i-node2
Caption: Click here for additional data file

Genes (98): DDX3X, SF3A3, SYNCRIP, PLAA, RIPK1, ADO, MACO1, STX12, CPSF6, BZW1, LRRC42, NUCLEOLIN, TSN, DR1, SMARCE1, GNAI3, CDC42, HNRNPU, SCAF8, HAT1, AMMECR1L, HNRNPF, EXOC2, ANKRD40, TAF5L, CHAMP1, SPRTN, YWHAB, RBBP4, KIF5B, ABCE1, MTF1, RNF2, CTCF, UTP11, ABRAXAS2, RNF11, GTF3C4, MCMBP, SNIP1, MAP2K4, HIPK1, NOLC1, LUZP1, ZDHHC5, MATR3, PPP1R8, NCKAP1, SRSF8, EIF3J, YME1L1, TARDBP, CDC27, RNF6, TRA2B, E2F6, CSTF2T, DHX9, CSDE1, NFKB1, GNB1, AP3M1, HNRNPR, LZIC, PUM1, SMU1, CRK, NUP153, WDR47, SERBP1, SLC71A1, UBE3A, VAMP3, HNRNPK, UBIAD1, MED13, USP10, RNF103, JAK1, DCAF12, EIF4G2, MTMR9, FEM1B, TOPORS, SDE2, DDX20, DIS3, KHDRBS1, RO60, ELOA, BCAS2, DNAJA2, HNRNPM, HAPSTR1, RAD23B, CTR9, THRAP3, KPNA6
Column: Table4.XLSX-table_similar_-_副本-Gene_Symbol
Caption: Click here for additional data file

Paper: PMC8429956
